Source: Rummagene, which extracts columns of genes from supplementary tables. Genes are given as human symbols even where the study used another organism, and not in the table's order.

Genes (23): ALK, AR, BRAF, BRCA2, DNAJB1, EGFR, ERG, FGFR1, FGFR2, FGFR3, KDM6A, MET, MLH1, MSH2, NTRK1, NTRK3, PDGFRA, PIK3R1, RAF1, RELA, RET, ROS1, RSPO3
Column: main.nxml--Gene_1

Genes (25): AR, CCDC6, CD74, CLIP2, EGFR, EML4, ETV6, EXOC4, KIAA1549, KIF5B, MKRN2, NPM1, PDGFRA, PIK3R1, PRKACA, PRMT7, PTPRK, SRBD1, STK32B, TACC1, TACC3, TBC1D10C, TMPRSS2, TPM3, ZFTA
Column: main.nxml--Gene_2

Paper: PMC7038441
